Paper: PMC3650750
Source: Rummagene, which extracts columns of genes from supplementary tables. Genes are given as human symbols even where the study used another organism, and not in the table's order.

Column: rrs125.nxml--Gene
Caption: Green and StepOnePlus™; Life Technologies Inc., Carlsbad, CA with typical amplification parameters (95°C for **1**)  I Sequences of synthetic oligonucleotide PCR primersITGA2BGP1BAHO-1NQO1GAPDH
Genes (5): GAPDH, GP1BA, HMOX1, ITGA2B, NQO1
